Paper: PMC6261450
Source: Rummagene, which extracts columns of genes from supplementary tables. Genes are given as human symbols even where the study used another organism, and not in the table's order.

Column: NIHMS971032-supplement-5.xlsx-Table_S4B-Gene_Symbol
Caption: miRNAs (anti-miRs). None of the individually transfected 53 anti-miRs blunted EdU incorporation (Figure 4A; **Table S4A**)
Genes (21): DCHS1 DCHS2 FAT1 FAT2 FAT3 FAT4 LATS1 LATS2 MOB1B MST1 NF2 SAV1 STK3 TAOK1 TAOK2 TAOK3 TEAD1 TEAD2 TEAD3 WWC1 YAP1
